Paper: PMC11156867 (part 3 of 5)
Gene lists read by software from the paper's tables and supplementary files (Rummagene). Names were converted to human gene symbols, whatever the organism studied; row order is not kept.

Column: 41467_2024_48491_MOESM6_ESM.xlsx-Figure_S6b-Comparative_analysis_of_OD_and_VS_cell_types_Type_II_HC_related_to_Supplementary_Figure_6
Genes (1016): MT-ND2, TASOR, SORL1, XBP1, MDK, SLC38A2, IFRD1, TMPRSS3, MMUT, ATXN7L3B, MACROD1, LDHA, PNPLA8, RCBTB2, C10orf90, CSRP1, TMT1A, SORBS2, BTG1, MAPT, GLCE, GNG10, STK11, TSEN34, RALA, TLE5, LSM10, CRHBP, CD81, CHL1, TXN2, EPB41L2, RRN3, TIA1, BRICD5, ATP6V0C, BNIP3L, SERGEF, HLA-DQB1, H2AZ2, AHI1, FBXL5, GOLGA3, CHTF8, BCAS2, ANKRD37, PPP2R1B, MT-CO2, CREB3L4, S100B, SULT1C4, EIF1B, DUSP1, C9orf72, SPAG16, HLA-DQB2, OPA3, ANKS1B, TJAP1, MRPS24, CAMK2B, TOMM20, TLK2, CD63, ZSCAN18, JOSD1, HIF1A, ARL6IP5, TFDP1, EGR1, TMEM184A, NPM1, TRA2A, TAF1B, LYST, NME5, RPS4Y1, OTOGL, HYDIN, WFDC2, RPS27L, HACD3, PBX1, NCAPH2, PDK3, RPL17, LGMN, UBC, OAT, ACBD7, EPN2, AGR2, NME3, GJB6, FXYD3, ELOA, EIF3E, MINAR2, MSMO1, FLYWCH2, DYNC1LI1, GSKIP, PCCA, BCKDHB, DHPS, PPM1J, NECAP2, PLS1, ARRDC3, NDRG2, USP12, TMEM165, IER5, SERP1, FBXO32, AFTPH, RNF114, RTL5, INA, KIAA2012, GPX2, TPD52L1, CRABP1, ATP6V1F, IER2, HAPSTR1, TIMM10, GRB14, SF3A3, ID1, DCAF13, TRPM3, RPS7, ZBED5, PRKRA, DAGLA, SIPA1L1, MOB3B, RPS6, TTC32, FAM53C, GPSM3, OGA, POP5, MSI2, PRKAR1A, CEP41, ENOPH1, SINHCAF, NHSL1, CFAP206, H1-4, LANCL2, RNF170, ARMCX3, SDC4, METRN, UBE2L6, PDLIM3, TFCP2, MRNIP, ARL1, SULT1A1, LGALS3BP, AP2A1, SUMO1, PACRG, TESC, BCO2, TSC22D1, PTP4A1, SMARCE1, ARL5A, KREMEN1, XRRA1, RPS4X, RPS18, RBM6, PRRC2C, CCDC39, TRDMT1, NFE2L2, HTRA1, HIKESHI, SMAD2, CEBPB, STXBP5, COPS4, MAP1LC3B, RPL23A, SAA2, UBE2D3, MLXIP, FKBP2, CNTN1, EPCAM, PNO1, C2CD4B, IARS1, RPS28, TKT, NSMCE1, YWHAH, OTOG, DNAJA1, CAB39, ZFHX2, TOMM6, CALR, BCAR1, ABITRAM, CMC2, PPDPF, KCNMA1, RAB5IF, PGRMC1, ECRG4, HSPB1, ELMOD1, LAPTM4B, PSMA6, DAAM1, RPL8, RELT, EIF4A1, HNRNPUL2, IER3, CCDC181, LACTB2, DNAAF4, CIAO2B, BLOC1S1, EIF3B, MANF, HSPA4L, PAGR1, HSPA5, PAM16, ZFP91, POLR1H, AP2B1, PABPC1, PRDX6, ZBTB7A, KCNK1, EID2B, HEXD, AMPH, ANTKMT, TIMM10B, PLAA, UBQLN1, TAFA3, BHLHE40, DCP1A, ARL3, TMEM218, HMGB1, IFT20, REXO4, TMED9, UQCR11, FLYWCH1, IGFBP7, AAK1, CYRIA, PCMT1, H1-2, DNAJB6, S100A1, MT-ND5, GARRE1, DPYSL2, RPS27, DHRS3, ID4, DOP1A, RPS10, LPIN1, AP3M2, CBX5, MDP1, RPL36A, MICOS13, ABHD11, OSER1, RPS29, GSN, UNC119, DNAJC3, NDUFC2, MINDY4B, COCH, CYCS, MEAF6, ZMYM4, COX7C, RSPH9, HS3ST3A1, DNAL4, RBM26, MICOS10, COQ6, ICE1, PLA2G3, FBXO9, SCCPDH, CCDC25, PLSCR5, STARD4, STAT3, NCBP3, ABTB1, BRD2, CLK1, SEMA6B, ATF6, RHBDD2, MED14, DNALI1, SESN3, PPM1K, IMPDH2, FDFT1, PPP6R3, C1orf232, CSRP2, KIF5A, ZNF780B, CLDN3, INTS11, JPT1, NRXN3, FEZ1, THEMIS2, PSAP, PFDN2, CNOT1, ARMC3, RBM12, ATPSCKMT, KBTBD11, ANKHD1, PFDN4, UTRN, CFAP77, CARHSP1, SLC35B1, LONRF2, FAM228B, LHFPL5, MAPK8IP1, UBA52, MISP, PLPP5, HMGCS1, SLBP, WASHC2A, TLCD4, INSIG1, NOPCHAP1, CCDC47, SEPTIN6, S100A11, BCAP31, BRD3, PLPBP, GTPBP1, CACNB4, SGCG, RNMT, PSMD5, EPN3, ARLN, HSPE1, PPME1, EMD, HNRNPH3, CDC25B, RIOK2, RO60, RBM38, RAMAC, NPTX2, MLLT11, CHD1L, CHCHD10, SOX9, CEP290, KMT5B, RIC3, TMOD1, ZNF827, GLCCI1, TUFM, DXO, FOS, HBB, PPP3CC, PCP4, FAM110B, PTPN11, CDC26, CIB1, AMT, RBIS, SLC25A3, HLA-E, PACC1, SATB1, DPCD, PSMG1, MKRN1, TSPAN8, CIMIP2C, CALML4, PALM2AKAP2, BCCIP, SLC26A11, SOX2, P4HA1, MB, ABHD16A, HNRNPH1, PPP2R5C, LCA5L, TBC1D15, SCX, LRRIQ1, ANKRD9, MIF4GD, GPS2, PDXK, TPT1, DHCR24, MOSMO, FCRLB, CFDP1, HLA-DRA, MT-ND4L, PLCG2, FAABTP, TNRC6B, GPM6A, ATP1A2, H1-10, FAM13B, OSBPL6, AP3D1, TPM1, E2F3, MAML2, HSH2D, PIGM, PRKACB, KMT2E, PLAAT3, CYP51A1, LMO7, ABHD5, MBD2, NAT14, ENO2, EIF4G2, OS9, RPA2, U2AF1L4, PPA1, B4GALT1, TRIM44, JMJD6, SRM, ORAI1, STAC3, MKRN2, FNIP1, BAG3, PPP1R15A, SLC38A8, SPINT2, PRXL2A, RAB1A, PTGDS, DSP, CZIB, CDC14A, TPI1, EXOSC7, SQSTM1, PIGR, PSME2, TAF1D, LSM8, DBI, EIF4H, SLC6A8, INPP5F, IVD, ARF5, LCN2, PPIA, SLC8A1, DYNC2I1, APOD, ABCA6, EBP, NEB, ZUP1, UBE2E3, C17orf67, NIFK, ARHGAP29, SESN1, TFDP2, HSPG2, CCN2, MAP3K5, SRGAP1, FAM120A, POR, PMP22, TRIM36, RPL36, SLC1A5, RALB, H2AC20, CABIN1, CSNK1G2, EREG, STAU2, GAD1, KIAA1671, SEPTIN11, DENND11, USH2A, GABARAPL1, CRYAB, PTPRG, NDUFA12, WIPF3, HSPD1, TRIM16, SEPTIN7, IAH1, RNH1, DHCR7, CDK2AP2, RFC1, MYL6, MTLN, RSRC2, CNP, RAB13, CCDC186, PKM, TJP1, BBOF1, RPL26, MMGT1, EIF4E3, KRR1, DEFB124, MAP6, HLA-A, DCLRE1C, DNAJB9, PTN, SELENOW, PRKACA, DCBLD1, MTMR11, NDUFS8, SNAPC1, HMGB2, ZNF593, SH3BGRL, RGS22, HSF1, DDX21, EBF1, WDR25, ACADVL, DNER, RPS24, HSPA4, COPE, MCEE, KLHDC3, ATP6AP2, NME2, PHF1, PSMB9, HHATL, MSANTD1, COX16, MAP1LC3A, ASAH1, MAP1B, TNFRSF12A, VPS4B, GPLD1, C6orf62, C19orf53, CDC27, VASH2, MT-ND4, SIRT2, TMSB4X, HSPA1B, BLOC1S4, TRAPPC5, PWWP3A, ZFAND2A, EXOC1, PEAK1, NCBP2AS2, MIA, RPS3, RPAP3, POLR2J3, SUZ12, RIMS1, RPL24, CWC15, CIART, H3-3B, STN1, DEMA1, MMP24OS, CCDC144A, ZFP36, ETFRF1, LSAMP, ZNF143, MAP3K20, SELENOK, ALDH1A1, REC8, NICOL1, SIAH2, FGFR1OP2, DNAJB4, EFHD2, RPS17, BMPR2, CFAP276, TST, IDH2, PRRT2, UBE2B, TMBIM4, SEPTIN9, ACYP1, ECH1, GCLM, RFLNB, MRPL18, ZNF462, RHOBTB3, RPL39, TOP2A, FKBP4, UQCC1, RPL7A, MRPS2, ASNS, PPP1R27, MCAT, ZNHIT2, MYL5, SLC3A2, HMGN4, CFAP95, DDX5, RALYL, HSBP1L1, ARF4, KIAA0232, AP1G1, BTG2, CST3, CDK14, AHNAK, MRPL38, EFHC1, SCG5, MTIF2, CPSF7, ZNF704, CRIP1, COL9A3, KRT8, SHISA3, UBA1, SLC25A6, CFAP73, FAM162A, FMN1, NR4A1, WBP1, TEKT2, F3, RABGAP1L, DDIT3, SNU13, FTL, SPARCL1, H2AZ1, NUCB1, CCDC28B, CREM, MRFAP1, TCF4, CRYM, RPL18, CCNG1, HSD17B7, POLDIP3, PSMD9, LTA4H, HLA-C, LRRC53, NDUFB8, MT1E, CALM1, DCLK1, RPL31, COPS9, CLU, P4HTM, CLDN7, RNASEK, PARM1, NFIA, WDR73, SDSL, AK1, ZBTB44, SVIP, ABCA5, CHORDC1, AKAP8L, NFIL3, RBM24, BEX1, CFAP53, MIF, HSPH1, RPL30, YWHAE, DKK3, UBB, C1orf56, ARG2, RBP1, CDK2AP1, FAM81A, SKP1, KMT2C, LPAR3, GET1, MLF1, SNRPG, NINJ1, C5orf24, HNRNPF, ATF7IP2, BSCL2, CACFD1, DTX3, MT-ATP6, C11orf52, METTL23, DYNLL1, RPL15, YWHAZ, AGT, SRGAP2, GABARAP, FHAD1, FKBP8, CCDC110, RC3H1, SPTBN1, PAFAH1B3, RAF1, SYN3, UBASH3B, SHTN1, CMPK1, EIPR1, DENND10, RPL36AL, CCP110, RACK1, DEDD2, RBBP4, SAA1, PGM2, DDX39B, CCDC33, COL27A1, NUDT16, RWDD3, RSAD1, COPZ1, CRELD1, COMMD9, RPL5, RBPJ, AQP11, MXD1, CCDC13, PPP1R3C, GADD45A, ACTR6, FUNDC2, FAM229B, PLXDC2, PDIA6, ATP5IF1, SMARCA2, ATF3, PGA5, COG1, NOVA1, DUSP14, GAPDH, TUBA4A, H3-3A, EP300, ATP1B1, UBE2V1, TRA2B, CHPT1, LRCH3, HNRNPM, AMD1, HAX1, SCGB2A1, YARS1, AGTPBP1, YIF1A, CTTN, TMEM50B, TAF7, ARID1B, HSPA6, PSMA2, CRY2, TRIP13, WDR54, DCXR, MRPL50, NAMPT, TNRC6C, DPY19L4, SARNP, BPGM, CARS2, PRPF8, ITGAV, KRT19, TCEAL9, MT-CO1, SRSF7, ZMYND11, CCNB1IP1, B3GAT3, AGGF1, RBM15, ATXN10, SEMA6D, ERP29, NDUFA13, ANKIB1, FAM107B, SEC16A, LGALS1, PODXL2, SNORC, CKB, RHOB, SLC17A8, CAMK2N1, INAFM1, KCNT1, ATP5ME, EIF1AY, EIF1, DDIT4, LETMD1, SLC22A5, RDH14, YPEL5, PNISR, ADSL, RHEB, KCNB1, SERTAD1, WDPCP, MTURN, EEF1G, BIRC2, CIMAP3, NECTIN2, BBS7, TARBP1, DCTD, JUN, RPL18A, PAQR6, GLUL, EDF1, STK3, TTC38, POU4F3, TIMP3, GALNTL6, SEPTIN2, NGRN, PCBP4, WDR82, PLPPR5, CPLANE1, C18orf32, CIRSR, COL6A1, DNAJC12, MRPS7, HSP90AB1, FAAH2, HERPUD1, NLRP1, SMIM5, TNPO3, HSPA1A, RPL11, ABHD14B, RFX3, SCD5, FDPS, AHSA1, IQGAP2, SDCBP, BMERB1, SPOCK3, SH3BP4, DHX16, BEX5, CCN1, NR1H2, DNAJB1, GSTP1, SCPEP1, COXFA4L2, NFKBIA, SYT14, SH3D19, PEX5L, PIM3, UBE4A, EP400, GTF3C6, PIWIL4, ITPRID2, RPL22L1, WNK1, UBXN1, MT-ND1, A1BG, TUG1, SDF2L1, ERICH3, RNASET2, PTGES3, MON1B, BEX2, NUCKS1, SYNE2, FASN, RPL23, NDUFA7, PCDH20, SARAF, TRMT13, TXNL1, ISCA2, ZNF385A, CACYBP, HSP90AA1, C8orf88, SERINC2, MGP, PGAM1, IDI1, JUND, CMTM8, PPP1R1C, RAD50, S100A13, CIB3, DDX3Y, TATDN3, P4HA2, GPC1, SDHA, SEPHS2, ACTN4, MVD, NUCLEOLIN, CCDC68, CHAC1, CYLD, HSP90B1, SERPINI1

Column: 41467_2024_48491_MOESM6_ESM.xlsx-Figure_S6c-Comparative_analysis_of_OD_and_VS_cell_types_HCPC_related_to_Supplementary_Figure_6
Genes (1556): SELENOP, EXOSC7, FAM162A, CCDC28A, PTRHD1, HSPE1, MGLL, LGALS3BP, RPL17, GSDMD, KRTCAP3, MT-ND3, MDH2, UBE2H, ARL5B, GTF2H3, SAMM50, SUMO3, FAM3C, KBTBD3, PNRC2, B9D1, DCXR, TMEM147, ZC3H12A, SAPCD2, ITGB1, RBIS, ATP5PF, PGRMC1, RBM19, PSMB10, SNX3, LMAN2, RFX1, BSCL2, BEX4, RGCC, ANP32A, CFAP276, SPARCL1, RPL14, ZNF580, IFRD1, EPB41L2, HDHD3, MORF4L1, CD63, NR4A1, CHPF, YBEY, BMERB1, WFDC2, IAH1, SEC11C, HNRNPC, ATF3, WNT7A, SVIP, EIF2S1, C1orf232, AK1, STRBP, ELOB, SERPINA3, USP16, NUDT16L1, PEBP4, ERLIN2, TTC14, PDCD4, VPS28, TSTD1, COX6B1, NDUFV3, RPS15, TTC32, EIF6, RPS26, MED21, KCNJ10, BCAP31, SDCCAG8, SPOCD1, CRIP2, LURAP1L, GAMT, S100B, SUB1, ARMC10, TCF4, CMC4, NAA20, VEGFA, HEXB, HSPA1A, CARHSP1, ZC2HC1A, POLR2L, IFT172, MDP1, PGM5, JMJD6, SEPTIN9, DENND10, TMEM179B, PARK7, MAPRE1, TRAK1, FUS, COA3, CCNB1IP1, DNPH1, TSGA10, TLE1, CCDC85C, DSTN, MRPS7, COL11A1, REX1BD, POLD4, PGM3, MT1F, DDX3Y, ETNK1, SNAPC3, ENO2, OTOGL, MARCKSL1, STOM, MKNK2, SRSF5, PSME1, MARCKS, ZNRD2, UFD1, RPL18, FDX2, GATD3, DNAJC4, GABARAPL1, ENPP5, CENPX, SHFL, DNAJB9, DCTN3, CNP, NHP2, AGR2, FAM89A, AGT, CHMP2A, SRP9, SERINC2, SLC39A10, SIVA1, SLC38A2, RBM27, RNASEK, BMP6, RPL39, RPS3A, RNF183, COA8, VBP1, SCD, FLOT1, MAPK1IP1L, SAR1B, HSPD1, PPIB, SPRY1, FSCN1, HNRNPH3, FAM204A, PSMA2, OCIAD1, NDUFS5, TM9SF2, GADD45GIP1, MYO10, ACADM, JHY, EXOSC4, FOXP1, ABAT, SERPINE2, IFITM3, PTPRN2, SURF2, TMEM79, PSMD9, NPDC1, OSBPL11, LRRC59, JMJD1C, CYB5R2, NAGLU, DYNC2I1, TBPL1, MRPS23, TALDO1, MTHFS, CYB5R1, MRPS28, TRIM36, DYNLL1, CD164L2, CDK2AP1, AMD1, NFYB, CRIP1, PIP4P2, NRCAM, IRF9, MRPS34, ABCC8, NCK1, TSNAX, SCRG1, IFT27, ZNF836, ERBB3, REG1A, IFI27, TPR, RHOC, SRRM1, VMP1, DIPK1C, POU4F3, UQCC3, GTF2B, SORBS1, TTC19, PRXL2C, PCSK1N, MDK, MAP1B, FGFBP3, ARF4, ECI1, MAGI2, KRT10, ZNF32, PHPT1, CDC25B, HACL2, CTDSPL, EMC10, ANKS1B, IFNGR2, SPAG7, GOLM2, MRPL18, C15orf40, NXT1, MLF1, ABHD17A, ARL4C, TXLNG, SERTAD1, TMEM175, RABAC1, CES1, DNAJA4, N4BP2L2, ZSWIM7, BRICD5, OGFOD3, LIMS1, CYCS, INAFM1, DIXDC1, SAA1, GNPTG, PPP2R2B, PAM16, AUTS2, PRKCSH, FOXK1, ATP5MG, CHLSN, LAP3, IRAK1BP1, KRT8, COL9A1, THAP2, RPL36, TTYH1, SEPTIN11, MED28, DNAJC15, LRMDA, C1R, ALDH1L1, GLRX2, DDIT4L, CYB561D2, NFIL3, MT3, PER3, EFNA1, COA1, MFSD2A, PSMD8, MSI2, KDM6B, SS18L2, TCEAL8, DNAJB6, MRPL52, AIG1, SPG21, RFLNB, TPI1, C1orf56, B3GAT3, COX6A1, IRF6, ARL2, NAE1, BLVRB, DNAJB1, ERGIC2, CFAP298, RPLP1, LAMTOR4, TGIF1, RAB11FIP1, IGFBP3, MRPL43, COQ6, CCNH, SEPTIN1, PLP1, METTL26, PDK4, PCDH20, MSRB1, GNAI3, RNFT1, CFAP410, RND3, EIF4A2, TENT5A, RNF24, CCN2, RPS4Y1, NPY, IER5, MAFF, RASSF4, PDLIM4, MED7, GPS2, ALKBH5, GPC1, SDHAF2, VEGFB, TAF1D, PGM2L1, CHID1, UBE2D3, KAZALD1, ATG12, PPDPF, SFXN1, SERP1, ARL6IP1, NME4, MRPL54, ZFP36, COMT, MRPL20, TIMM8B, ARMCX1, SEPTIN7, BST2, GPRC5B, FKBP5, CCNI, GAD1, DUT, TMED7, JOSD1, TES, VMO1, CLPTM1, SRSF9, UROS, HSPH1, SOX1, LGALS3, ABHD14A, ADAM10, TMEM141, MAGED2, SNRPE, GJB6, NDUFAF3, BTG2, RER1, ADRM1, YWHAH, EIF1B, STARD10, MRPS12, NDUFB10, NAPA, FAAH2, SEC61A1, IFI27L1, SERPINH1, MSRB2, PGA5, CREB5, PLPP2, PDE4DIP, CHORDC1, CHKB, TMT1B, COX8A, RPL31, SNF8, KMT2E, HSP90AB1, RDH10, SH3BGRL, TMBIM1, SHISA2, DRC8, POLR1D, NUPR2, SIAH2, BEX5, NT5C, GATAD1, ZBTB16, SINHCAF, TOMM5, ALG14, METRN, RO60, ITGB8, SQSTM1, TMEM218, CLDND1, FGFBP2, BORCS7, COX7A1, EFHD2, ANAPC5, METTL18, PTPMT1, CDH2, TRAPPC2L, DAD1, NFIX, CST3, TP53I3, TNFRSF12A, OTOA, TPM1, COMMD4, ANAPC16, DUSP1, RND2, XRCC1, FBXO9, B3GALT9, EDF1, RBM3, H3-3A, PLPP5, ETV1, NAXE, OPCML, TENT5B, DPYSL2, SEMA6A, PNKD, NDUFB4, TMEM14C, ISOC1, NRBF2, GRHPR, FDFT1, TRPM3, NDUFB2, PTP4A1, NECTIN2, NDUFA1, AURKAIP1, IER3, JUND, LRRTM1, GET3, CKB, NDUFC2, TRMT112, NUCLEOLIN, TMED1, FARP1, PTPN11, XIRP2, JTB, RAB1A, RPL13, BAG3, TOB2, SH3BP4, TMEM238, TMOD1, CIB1, PSMC6, FABP5, CACYBP, MTCH1, SELENOK, PMEL, FAM228B, TJP2, MEIS2, MYL9, OC90, WASL, TRAPPC12, TM4SF1, OCIAD2, MRPS18A, NLRP1, FOXO1, PLAAT1, GLMP, HSPB1, NDUFB7, PIGP, ABHD12, RPS29, MICOS13, PRSS36, RNMT, CRABP1, CX3CL1, CCT4, BACE2, RPL36A, TCIM, RCN1, PSMD3, GPX2, MTLN, NDUFS7, ARSJ, PPP1R14B, PXMP2, SELENOH, RPF2, HTATSF1, CLEC18B, RPS5, PAGR1, ERLEC1, LY6H, RGS16, VPS4B, ECH1, NRTN, AIF1L, TMEM170A, UBA52, NMB, APOD, POLR3K, CRELD2, BACC1, ANKRD13A, USF2, EIF1AY, TST, CDR2, PPIC, YBX1, TXNL1, FIS1, PAXX, PGAP6, OTOG, AFTPH, ZBBX, TRAPPC6A, LDLR, SVBP, SOX2, GNAS, TSPAN13, YAF2, PAK3, ISCA1, MORN2, VAPA, GLI4, RPL26, GEM, SPINT2, MLEC, HES1, TCEAL7, TRMT6, PSMB7, CHCHD7, AASS, MT-ND5, DYNLRB2, AAMDC, LGR6, PLEKHJ1, SCAND1, RPS6, SASH1, LSM10, BUD23, MCRIP1, IK, PCBP1, BCL7A, YWHAE, DMTN, ATP5ME, COX6C, H2AZ2, RNASE4, ARF1, DNAJB11, PSME2, LAMTOR5, DPP7, PAQR4, KLF6, PTN, ATP1B3, HBD, LTBP3, KHDRBS3, CHI3L2, ATP5PD, CALML4, TSPO, EIF4A1, SHC4, HEY1, MPPED2, MT2A, WBP1, PSMD4, UBE2I, ATP5IF1, SYNE2, HSD17B7, CAPN2, PDZK1IP1, ANG, TXN2, UPF3A, GOLT1B, ATP5MF, RBM7, CGRRF1, SLC66A2, GSTP1, PPIH, RPP21, COL9A3, RPL10, TRABD2B, DST, MAP1LC3B, LRRC10B, PDLIM3, NDRG2, HP1BP3, RAB13, MIF, TNFRSF19, ALDOC, MZT2B, UQCRQ, MAP3K13, CALM2, DGCR6L, TP53I13, DCTPP1, MRPS24, RNASET2, SHTN1, DSTYK, RBM8A, UQCRB, SLC19A2, GPX4, BRIX1, LIN7A, EMC4, MPC1, PFDN2, NDUFA13, CD24, CLIP4, KBTBD11, EEF1G, CTSF, WWTR1, NT5DC2, COPS9, RRAGC, SPCS1, PDCL3, SYCE1L, CDK14, HLA-DPB1, BOLA3, SAT1, TMED3, DDOST, PRLH, CLK1, NDUFA11, GSTK1, SLC1A3, MYL12A, PAFAH1B3, PDZD11, FAM174C, CCN1, GASK1A, SLC2A3, CNPY2, FNIP1, KIF5B, SNRPD1, POP5, NAA50, TMPRSS5, C12orf57, NDRG1, TRPT1, REXO2, IQGAP1, S100A13, CAMK2D, MTURN, HINT2, CDK19, PLEK2, H2AZ1, ALG5, ECRG4, UGP2, SAA2, RAB32, ZFAND1, DEPP1, AFF4, JPT1, PLAAT3, COQ10B, PSMG4, GYPC, WNK2, RPS17, PPP1R15A, SAV1, RPL35, ARL5A, EIF1, GLRX5, AGR3, GSTZ1, UBE2B, B2M, CD81, PPP4C, SKP1, NUPR1, PCBD1, NENF, NABP2, PLSCR1, ANKRD37, PPP1R3C, HSPB8, KRTCAP2, C1orf122, FMC1, IFITM2, ZBTB20, SLC16A11, KRT18, SPRING1, ELP6, DHRS7, ITPRID2, TNFAIP3, CLDN11, FCRLB, SHISA4, FAIM, HMGB2, KDELR2, NFE2L2, TSPAN7, HM13, ATP5F1D, COMMD1, COL18A1, SMG5, PTOV1, VEPH1, BEX1, TAFA3, FAM181B, TAGLN2, COPG2, UQCR11, WSB1, IER5L, YWHAZ, PPP1CB, FAM107A, PSMC5, FKBP4, TSC22D4, KLF9, HSPA2, TPM4, DDT, RPS19BP1, CD9, RSRC2, HSP90AA1, LSM3, MAPK8IP1, SARNP, GFAP, HSD11B1L, EGR1, HP, TLCD4, PUF60, HSPA6, HLA-E, STIP1, HSPA1B, CMTM5, PTGES3, ZFTRAF1, CXCL2, FTL, EPB41L4B, ZCRB1, TECR, RASSF5, KNOP1, CLDN4, SOX4, TBC1D15, EMP1, OSER1, BTG3, SOX21, EFEMP2, POU3F3, FAM53C, NDUFV2, PRPF8, MT-CO3, CIRSR, EIF4A3, TUBB4B, DNAJB4, SSR2, SLC9A2, SAXO6, ARMC8, RPL23, TM7SF2, THRAP3, CHD4, COL2A1, MPZL2, CYC1, TMEM80, ARF6, KLF4, DOCK5, EBNA1BP2, CD151, CCDC59, C11orf52, CDK5RAP3, CLU, SLPI, ARID5A, S100A10, PANX2, AHI1, PSIP1, GCSH, NDUFAF8, TRNP1, CCDC68, CHRAC1, CPXM2, SNX2, CEP350, ZC3H15, SDC2, MIDN, LXN, BCKDHB, IER2, TMPRSS3, GOLIM4, ANXA2, TRAPPC5, COPS7A, ATP6V0C, FBXO2, NPM3, CFAP68, TLE4, BCL7C, COMTD1, SRSF4, AOPEP, TMEM160, EIF3K, LDHA, ACTB, KIF19, DPYSL3, ABCA5, XPA, DUSP2, SPARC, EEF1B2, DYNLT1, SMARCD1, DKK3, GSTA4, MIA, SNRNP70, CCDC85B, ATP5MC1, TNFSF12, NRBP1, COPS2, LYPD1, RBM47, TMEM14B, CYP2J2, CCDC80, GMPR, UBE2E2, HMGB3, HS3ST3A1, IMMP1L, NDUFB8, ESF1, VPS36, PPTC7, LITAF, FUOM, DIMT1, LAMTOR1, TSPAN3, INSIG1, TUG1, TIA1, MISP, MYDGF, C18orf32, PRXL2A, CASP7, S100A14, PLCG2, TM2D1, ATP2B1, SLC25A11, VWA5A, PPIE, STUB1, EPB41L3, CIART, C8orf76, PDIA3, IRF2BPL, CNN3, TIMM13, VAMP2, MT-ATP6, RPL6, RAB5IF, ADI1, FKBP3, MORF4L2, ATP6V0D1, SFN, GNG10, RGS2, TECTA, IRS2, B4GALT1, RGS4, P4HTM, ARPP19, SMOC1, TUSC3, BPTF, BUB3, BOD1L1, WTAP, PIGR, GPAA1, ITFG2, PPCS, ATP6V0E2, CYB5A, CTSD, LIAT1, COX16, CDC26, MT1E, LYRM9, HLA-A, USP2, NFIC, C2CD4B, SALL2, TEX264, SMIM14, ARPC5L, GET1, OBSL1, NDUFS2, LEPROT, TIAL1, TMEM51, GDF11, FBXL15, MTRES1, MINDY4B, SLC12A2, NDUFB3, AK2, SPCS2, MRPL11, GSN, EMID1, FIBP, IFT22, DTNB, XRCC5, CZIB, CERS2, PRDX4, WASHC3, FGF2, ZBTB7A, KCNK1, S100A11, HLA-DRA, MRPL57, CAMK2B, MRPL14, PGAM1, ECHS1, PAPOLA, PSMC3, ITGA8, PTTG1, ATXN7L3B, S100A1, HNRNPF, DYNLT2B, MAP9, MT-ND4, TC2N, ITGAE, DRAP1, MICOS10, GLUL, NME1, HMGB1, ZYX, SH2D4A, RPL38, USP11, MEAF6, KLHL24, U2SURP, ZNF680, RPS4X, P4HA1, IVD, MTPN, TOMM6, CCNQ, SNAI1, KCNJ16, AHSA1, GALNT6, BLOC1S1, CCNL1, SON, SPACA9, RELL1, ACYP1, WDR33, SERPINB1, CCT8, OSCP1, TNFRSF1A, CCDC25, SMDT1, ANKRD11, PLK2, TUBA1A, SRP54, C11orf97, SORD, AKR1C1, NTMT1, SCPEP1, ELF3, NUDT14, LGALS1, IGDCC4, YIPF4, DDX46, CAPZB, PRDX3, RPL39L, SNRPN, FXR1, FXYD1, CHI3L1, CHCHD5, ANAPC15, UFC1, P4HA2, JADE1, LMNA, DYRK3, PDCD6, CYP51A1, PSMG3, SPATC1L, FKBP1A, ATP1B2, RLBP1, CYRIB, NOXA1, OTOL1, TIMMDC1, ARLN, FMO5, TSR3, RARA, DMAC2L, RSL24D1, MED8, CIAO2A, RNF114, RPS27L, SLC22A17, RPS27, C1S, SNX4, CLIC1, EIF2S2, GTF2E2, GPBP1, MINDY3, SUN1, RASGEF1B, DLGAP4, EMC2, TBC1D5, MRPL38, CSRP1, BIRC3, TMEM205, DDRGK1, IFI6, NCBP2AS2, CA14, ISG20, LCA5L, H1-4, EDN2, SH3BGR, GADD45A, GGNBP2, SERPING1, SNRPA1, MINAR2, CENPV, MRPL23, PRDX1, BSPRY, PRPF38B, NOAZFP, LTBP1, SLC41A3, LYRM2, IDI1, MPDU1, TM9SF1, UBE2V1, EIF3J, UTY, SMAP1, FGF20, ALPK1, IFI27L2, CANX, PCM1, TIMM17B, PRSS8, SELENOW, C3, EEIG1, MPG, PNISR, SSX2IP, NAA10, SEC23A, TCEA1, GAS2, ATP6V1G1, BMP7, NME2, MRPL4, CLK3, TXNDC5, ZDHHC12, SRPRA, FBP1, TPD52L1, LMAN1, ZNF292, MKRN1, CALM1, PTP4A2, SNRNP25, TSPAN8, ASPSCR1, DOK5, PLEKHB1, WDR13, SRA1, LEMD1, DHRS7B, CKS1B, EYA1, PWWP3A, LRATD2, COL21A1, PRSS23, GSTT2B, DECR1, DDIT3, TRIB1, TCEAL1, DUS1L, ALDH2, TMEM219, ACYP2, PAQR6, PPP1R3F, C11orf58, MAL2, ACTR3, DBNDD2, PHYHD1, ATG101, KIAA0319L, BCAS2, SPMIP8, EMC3, TMEM265, P4HB, EID1, ABHD16A, FBXO32, DBP, POLR2F, RPL3, SEC14L1, ISOC2, CLSTN1, XBP1, H4C3, TLCD5, RAB11FIP3, VPS25, AP1S1, GABARAP, BTG1, SYPL1, TSPYL2, RPS9, TFG, PMS2, TLE5, FAM114A1, NMT1, PPP2R3C, CAAP1, TRDN, ATP1A1, NGRN, TPGS1, MT-ND4L, KCNJ11, ATP5F1C, ZNF428, FKBP8, ZNF688, NEDD8, TAC1, VAT1, PLAAT4, YBX3, YIPF3, MSMO1, BGLAP, ADM, C1orf54, MYL6B, ALKBH7, LDOC1, NCOA7, AAK1, FCGRT, RBM4, IRF7, NOVA1, HMGCS1, TSR2, MECR, HSPA4L, EIF1AX, TRIR, C1QBP, SIPA1L2, DDX39B, POLR3GL, SIAH1, ZNF706, HLA-DRB1, PNPLA8, RAMAC, EPCAM, HK2, DRAM2, SMIM10L1, PEDS1, SOD2, PSMA6, RPS14, DTNA, KAZN, COX5B, BNIP3L, CIAO2B, CSTB, MRPL16, COPS3, PIN1, ABHD10, SMARCE1, SEPTIN2, SLC25A13, MYOZ1, BHLHE40, MYCBP, RPS7, NDEL1, CCNC, SDCBP, GDE1, NHERF2, NSRP1, YPEL3, MAP2, PGLS, BCKDHA, NDUFA2, DYNC1I2, ALDH16A1, PGP, TPT1, DNAAF4, COX4I1, YWHAB, GBP2, NSMCE3, TNFAIP6, WDR83OS, CAMTA1, CSNK2B, IDNK, ARFGAP2, GUK1, POLR2J, RBM39, SMS, PRR7, GCNT1, PON2, NR1D1, CDC42EP4, COX14, SNRNP48, CD2BP2, CDKN1A, HADHA, APRT, SCGB2A1, CCNG1, TRIM47, RPS10, CTSB, SMCO4, HERPUD1, RPL28, LSM4, CIB3, TIMM10, NDUFS6, RBKS, TRPV4, IST1, SNRPB, CHMP3, ANTKMT, MPV17L, TMEM222, ENSA, ZNF652, NDUFS3, TPRKB, TMBIM4, SULT1C4, YEATS4, UBE2E1, YWHAG, AKR1C3, CCDC186, ALDH1B1, ENHO, PRSS22, COLGALT2, PFKFB3, OAT, HILPDA, RPL22L1, PDXK, TMEM35B, NINJ1, CHURC1, CBR1, CCDC57, MDH1, SLC44A3, ZFAND2A, ATP5PO, ACTN1, CFL2, UCHL1, CHADL, NFIB, LMO4, GNPDA2, MAP1LC3A, SH3BGRL3, ROPN1B, R3HCC1, NKAIN3, ARID5B, MGMT, PTPRZ1, RWDD3, PIGX, CRYAB, RCN2, PPP2CA, LCN2, PSENEN, LTC4S, TWF1, IGFBP7, HMGN5, SSR4, CCDC112, DNAJA1, POLR2K, RTN1, LDHB, ARL6IP4, SLC34A2, NAMPT, EIF2AK2, S100A16, SNRNP27, SLCO1A2, PEBP1, VMA21, DUSP5, SSBP1, NDUFA9, RASGRP1, PPIG, TSKU, HBP1, PSMB6, RPL5, NBEAL1, EGLN3, NDUFA7, MT1X, HYI, PSMF1, PTGDS, PLA2G7, S100A6, NEDD4, CBX5, TCEAL9, SOCS1, MALSU1, AHNAK, NME5, LGMN, FBXW5, GADD45G, TFDP1, RNF7, ATP5MC2, PPP4R4, HSPA5, HNRNPA0, USH1C
